Paper: PMC12351910 (part 1 of 5)
Gene lists read by software from the paper's tables and supplementary files (Rummagene). Names were converted to human gene symbols, whatever the organism studied; row order is not kept.

Column: 12864_2025_11944_MOESM2_ESM.xlsx-Sheet1-G1_S
Genes (89): BUB1, TTK, RANGAP1, NUSAP1, EXO1, CASP8AP2, NDC80, G2E3, RPA2, GAS2L3, KIF11, ANP32E, HMGB2, DTL, CENPF, CKAP5, RFC2, CKS2, CENPA, CLSPN, TPX2, MCM2, HJURP, CKAP2, CDCA2, AURKA, NUF2, ATAD2, LBR, PCNA, ANLN, CDC20, WDR76, CDC45, TOP2A, NEK2, CDC6, CDCA3, PIMREG, DSCC1, MSH2, USP1, RRM2, SLBP, RAD51AP1, MCM5, FEN1, CTCF, BRIP1, HMMR, CBX5, CENPE, TIPIN, RRM1, DLGAP5, GMNN, KIF23, POLA1, TYMS, CDCA7, NASP, POLD3, CENPU, CKS1B, UHRF1, CHAF1B, PRIM1, UBR7, ECT2, TUBB4B, MCM6, JPT1, GINS2, CDK1, KIF20B, TACC3, KIF2C, SMC4, E2F8, TMPO, UNG, NCAPD2, HELLS, BLM, RAD51, GTSE1, CCNE2, MCM4, BIRC5

Column: 12864_2025_11944_MOESM10_ESM.xlsx-SSC-Gene_Name; 12864_2025_11944_MOESM10_ESM.xlsx-SSC-Symbol
Genes (1499): XKR6, IMMP2L, SIDT1, FUBP1, EIF4A2, CRAMP1, TSLIG3B, FSHR, RPL9, ZBTB44, CADM1, RBM10, EPB41, LZTR1, FOXG1, TSN, IKZF1, VEZF1, TMTC1, FOXP2, SLC38A1, EBF2, GXYLT1, GMDS, TLE4, CNTNAP4, BLOC1S1, YWHAQ, KLHL7, KCNE2, LYSET, CCBE1, SEMA5B, SMYD3, BCAS3, MCM4, SLC26A7, SLCO3A1, WDR53, RXYLT1, ZNF277, CCDC134, COMMD1, USPL1, RPS11, USP28, EFEMP1, UNC13B, NUP85, EXOC4, DYNLT3, UCHL1, FAM199X, RPL22, ERO1A, DAD1, RIMS4, SF3B3, HNRNPLL, NKD1, TMEM175, DLAT, EGLN1, GGACT, PEX13, SLC30A5, RPS23, AKAP12, PLBD2, TFPI2, MAEL, MRPL2, SART3, LDAF1, SERINC1, STEAP2, VPS35L, CDH11, GABPA, CALD1, SLC24A3, PCNA, SSR3, LMNB1, CD63, TPRKB, MDGA2, ARF6, KLHL29, TTC7A, TMED2, MAL2, RABGAP1L, ASTN2, STMN2, METTL25, RAPGEF2, BRINP1, IPO7, LRP5, NIPAL2, AMMECR1, DUSP3, HDDC2, BMS1, HP1BP3, NNT, ATP10D, IER3IP1, FER, ABCB5, PPA2, KCNQ3, RPIA, TMED5, SPTSSA, EMB, ALDH1A2, RNF17, RPS15, ATP6AP1, RIT1, EWSR1, ADAD1, UBL5, RCC2, ABCC4, VSNL1, ACSS3, DMTF1, CCDC85A, TMEM64, CUX1, RPL27A, NAF1, ADAMTSL1, MAPK8IP3, CMSS1, TNIK, STRA8, MRTO4, SIKE1, EEF1B2, ATPAF1, RAB5A, CSMD1, CACNA1C, PLXDC2, DPYSL2, SRRD, ZNF654, POLR2L, GTF2H2, DSCAM, PLCXD3, RTN1, NOL12, FASN, SLC36A4, ARSJ, LRP8, AMH, WDR41, TENM1, SCOC, BLOC1S5, SP3, PRKAR1B, TMEM192, TNRC6C, PTPRF, SPON1, ANKRD6, SYN3, PSAP, CISD1, PHKG1, SYT1, CSDE1, WDFY2, WDR1, NRIP1, ACTB, ATP6V0C, POLR2C, MAMLD1, RBM17, FAM168B, LMAN2, ISOC1, NUP43, GAREM1, SEPTIN6, CREBL2, UBTD2, USP49, TPO, EVC, MEGF10, DTYMK, PPFIA2, MIF4GD, TRPM3, ARFIP1, FKBP6, LINGO2, P4HB, SMARCD2, PBX1, FHIT, SAMSN1, NEK6, DYNLRB1, PTAR1, PHLDB2, EML5, RBM3, TBC1D2B, MAGI2, TDRD1, CAMK1D, PHF21B, ERP29, AP1G1, ARPC5, INTS6, LUC7L, METTL6, NCAM1, NR0B1, ELOB, ASZ1, IGFBP7, SDHB, AUH, ITPRID1, CNIH1, GTPBP4, EIF4B, WASHC3, NRG1, ACTG1, FKBP4, ABCB10, MBTPS1, POLR2E, NEBL, ACTR2, MADD, NTRK3, PIGG, ELAVL4, PAPPA, AFF2, CDK2, MGMT, PUM3, LMAN1L, MRE11, ZNHIT6, RAP1A, TGS1, SLC25A32, KMT5B, WDR44, MRPL14, LMO1, PKHD1, PIP5K1B, SEMA4D, RPLP0, RUNX1, HNRNPR, RFT1, FKBP1B, BLVRA, DTNA, THNSL2, PCLO, PHAX, NEURL1, C3orf70, TAMM41, RELN, ATRNL1, PTN, VCAM1, M6PR, EMCN, POF1B, MMS22L, OTUD4, AKT3, FRMPD4, KDM4C, GSTM3, POLR1B, RPS2, TTC33, SNX32, GRIK1, ASXL2, MT3, MRPL33, C1QBP, TRMT10C, EEF1D, RRN3, SPATA13, CTSC, ABHD14A, MAF, PTS, B3GNT2, MINDY4, TNS3, HIC2, LY6E, RPL17, KDSR, LNPEP, CHORDC1, GPN3, DPYSL3, NCBP2, SUSD1, MTCH2, PDCD6, DENND2A, GTF3C1, MAP2K5, RPLP2, GAB3, PCP4, ST3GAL3, ADCYAP1R1, TDRD5, FILIP1L, RPS3, MALT1, SNRNP25, TPK1, AKT1, TMOD3, CHCHD3, CYP20A1, CASP8AP2, FBXL2, YBX3, IL1RAPL2, MCFD2, GRK4, ITM2B, MSH2, RPS3A, RPL23A, RET, IRAG2, KIAA1549L, BRCA1, GTSF1, GPC1, PLCL1, NCAM2, STAU2, C1R, MYT1L, GOT2, MTSS1, C4A, SET, EXT1, CNTNAP2, RPL29, SDC2, PAK3, HNRNPDL, SVEP1, CCNG1, ETFA, RPS19BP1, ABI3BP, TSNARE1, SUPT20H, TNC, WBP1L, COL26A1, KMT2C, CHCHD10, RBFOX2, SNRPE, MMP24, APELA, HTR1F, MRPS9, RPF1, REC114, ESRRG, RPL11, ZFHX3, NHP2, HAGH, RPL14, DPAGT1, TYMS, PTPRD, MEIS2, PLXNA4, RPL18A, CREB5, VIPR2, RPL3, ALG12, ATXN1, LRRC40, NEMP2, RUFY3, ATF4, SRFBP1, LSAMP, MLEC, GAS7, FOLH1, GJA1, DYNC1LI2, RPS27, SCAF11, TVP23B, RILPL2, AMY1A, PRDX4, PACSIN3, ZDHHC21, JAGN1, USP22, EBF1, RAD17, NEDD4L, FAM110B, CNOT6, CEP170B, RPS26, ABCG1, RPS8, MLXIP, TRABD2B, HCN1, FHOD3, METTL21A, SMIM20, SLC9A8, BABAM1, C5orf24, PCGF3, CLSPN, DCTN3, GALNT17, HSPE1, GALNTL6, MT4, PIK3IP1, RBM45, TERF2, SACK1F, ACTR3, ENAH, TRMT11, OPCML, MDN1, AFF3, NUCLEOLIN, TERF2IP, RRM2, GCSH, PIK3R1, SH3RF1, CSTB, TOMM22, CHAC2, CASTOR2, ACSL1, PRXL2A, SPRING1, RIMS1, DIRAS2, TSHZ3, ZFPM2, NOL8, NXNL2, FRY, BAAT, PPIH, ACO2, VPS29, RCN2, OXR1, COPB2, SGCZ, HSPA9, EXOSC7, GNG5, DCPS, LRRC3B, RGS7, PABIR3, MTAP, NTAQ1, UNG, MAPDA, DUSP16, PATZ1, PTPRT, CNTN5, MAK16, RPS28, SNCAIP, MRPS14, TCF7, TIMMDC1, KAZN, COMMD4, POP4, POLE3, PGK2, TMSB4X, INTS10, PHC2, RBPMS, CCNY, HPF1, TMSB15B, AGBL4, AKR1B1, TRIQK, DPP6, SLC25A6, SLC30A4, CD276, TMTC2, TARS1, DACH1, RPL23, MEF2C, ZNF462, CD164, CNR1, PAG1, SAMM50, ECRG4, ALDH7A1, TIMP3, PDGFD, CFLAR, CST3, DNAJC1, AUTS2, TRMT1L, GTF2H5, CD99, ADGRV1, CPQ, BID, PCBD2, GLMN, ZNF516, OSBPL6, HPS3, PTGR1, RPL5, PIP4K2A, MAN2B2, ATP7A, MAPK1IP1L, RBMXL3, ARHGAP24, PHACTR1, RNF19A, CSMD2, NLGN4Y, SLC1A2, RPA1, FMN2, TDRD15, TAF1B, WWOX, PRR16, CHST11, TMEM131L, APPL2, PIAS2, EEF2, VPS41, TRAPPC2L, GRIA2, CTHRC1, PPIB, MPLKIP, CLIP4, KCNB2, ZNHIT3, RPP25L, PHACTR2, CORO1C, GRIA3, TIAM1, EEF1G, ADAM17, PDCD6IP, STRBP, PPID, DCLK2, MTRES1, MRPL1, SLC35F1, PGM5, TIMM10B, AGO2, FKBP9, PLA2G4A, SLC66A2, BICD1, ADAMTS20, PEX2, CCDC12, H3-3B, CRELD2, LDB2, HEMK2, PRDX1, S1PR1, RPL7A, ELAPOR2, NKAIN3, PTCH1, CLCN1, VPS13D, RAB4A, CSNK2A1, PBRM1, RBSN, RPS17, ADGRB1, PRRC2B, TMEM43, CXXC5, RPL6, ATP5MC1, WDR91, SLC31A1, NUMA1, TK2, SMAD5, IGFBP2, PPAT, LYRM2, PPDPFL, CELF2, PRKRIP1, RPS20, PNLDC1, NSG1, AATF, DCN, DHRSX, EMG1, BRD2, AAK1, RBFA, THSD7B, CCDC171, ACAA2, KLHL1, GRIN2B, DGCR6, RPL39L, TMEFF2, HDGF, NPY, ADNP2, MCM5, ALKAL2, KCND2, PRICKLE1, PA2G4, METTL24, LSM6, MDGA1, JAKMIP2, MAML3, CCND2, ABRACL, NOP56, KIAA1217, NUDT16L1, LMNB2, RACK1, TMEM215, CPT2, ERGIC2, PIEZO2, SLC25A20, SPOCK3, CCND3, UBE3D, CCSER1, GRB10, NPM1, SPECC1L, PCCB, AP1M1, IFT20, DIO2, ANO3, ADGRA1, LRRC8D, ZHX2, DNAJC9, HRAS, APBA1, PDZRN4, COX20, PARD3, DKC1, CCDC167, MRPL20, NEDD8, TXNDC12, EYA1, DGKB, CAP2, PRKCD, EMP2, LRRN1, ADGRL2, DECR1, YWHAB, FBRSL1, FRMD3, HCCS, GPHRA, KCTD15, TMEM242, NPAS3, SSR1, KCNIP4, SLC25A14, UBTF, NBAS, EPHA6, SLC18B1, GRM5, PDZD2, GRAMD4, HS1BP3, OTUD6A, MTF2, DGKH, PDE1C, RNF150, PKIA, METTL16, GZF1, GRM8, MKS1, NIBAN1, SLC25A13, CHMP6, TAFA5, TMEM144, HMGB3, TTC17, MOV10L1, LGR4, CRHR2, LRRTM4, PLA2G15, ESF1, HSBP1L1, PHKA2, KMT2A, EDIL3, RPL37, OTULINL, RALGAPA2, SHISA5, DTWD2, COL1A2, SRGAP1, SYT9, EGFR, CDK8, FAT4, SYK, GLI2, DPF2, RFC2, CSMD3, TCERG1, GABPB2, SLC35F4, TMEM245, SDF2L1, DOCK7, ABL1, TOX, KLF10, CGGBP1, RBM19, NOL9, DHX33, FANCD2, NMD3, KDM3B, MYH10, TRABD2A, VIRMA, VPS4A, TRPM8, ELAVL2, HID1, CEBPZOS, SFT2D2, CSRP2, ABTB3, UBE2G1, SRA1, SMOC2, PARP1, POLR2D, RAB11FIP5, ANO4, PIP4P2, MTMR8, EBNA1BP2, FOXJ3, GPALPP1, ANXA11, C4orf46, PCDH9, ARB2A, GABBR2, ARPC3, C12orf75, NFX1, TRPC1, OSTF1, SH3RF3, LEMD2, PCSK5, CCDC34, CYSTM1, DNAJC12, SMC1B, MCM2, TFG, CCDC91, HOMER1, YWHAE, GSTK1, CCDC125, UGGT2, SLITRK4, RAB3C, MCC, ADAT1, RFTN1, KCNN2, ITFG2, PSMA2, SORCS2, SNAPC5, DGKI, STAM, COPE, ALG14, PSMD7, RBMS3, CDC23, ELMOD2, ARPP21, KIAA1143, DAP, WDR43, ABCE1, NARS1, MRPL24, ZSWIM6, ASIC2, SF3B5, ZDHHC20, NPTN, WBP11, IGF1R, SPAST, CDK2AP1, FCHSD2, MDK, IMPDH2, KCNIP1, VCP, TIMM8A, CPLX1, MRPS26, GALNT1, HHLA2, EPM2A, MRPL13, COMMD2, SEC61G, IGFBP5, CHPT1, XKR4, ARPC4, JAZF1, PDE4D, FAM177A1, LSM7, C8orf48, FGD3, RPL36, LRPAP1, RHOA, WDR77, PCDH7, USP10, B4GALT4, SAXO6, PLXNA2, CPPED1, INPP4B, ZC2HC1A, BNIP3L, TDRD9, NUP155, COX7C, LGMN, RHCE, NAXE, RTKN2, HMGN1, MAST4, TBC1D4, GAPVD1, RAB39B, CARMIL1, IL1RAPL1, MRPS33, PTBP1, OSGIN1, GREM2, DAPK1, SNX30, TBL1X, SERINC3, PNISR, GFOD1, NRG2, PITPNM3, PSMG1, SLC22A23, CACNA1B, ADARB2, RDH14, IDH2, TIMCC, INVS, FAM3C, RAB3B, TRPA1, RPL21, LMO7, SNRNP40, DDX46, NUDT1, RPL10A, TPD52, CREB3L2, RIF1, UACA, PARVB, MCTP2, DGUOK, ADAMTS12, LIMCH1, DND1, KCNC2, NUDCD1, SHISA9, EXD3, APOA1, TP63, HMGCR, RARB, RPS6, ATP8A1, GID8, OBI1, SCUBE1, AZIN1, TAF12, KYNU, EXOSC1, VWC2, TCF20, TMEM70, STK31, ACKR3, NIPAL3, CBR3, DIP2C, BAZ1B, MSI2, CRTAP, TLNRD1, HIVEP1, ZNF618, DDTL, PARK7, SQSTM1, VPS72, PDCL3, NASP, PCDH15, SLC35B4, FARP1, NRG3, BCCIP, FBXW11, VWC2L, LIPT2, MAMDC2, METAP2, PALLD, NRF1, TDRP, SRP19, SLC35B1, CNDP2, SH3YL1, SS18, PPIC, EVC2, GABRB2, RYR2, NDUFAF1, DPYD, ANKRD39, SLC7A6, SYS1, AP3S2, DCAF13, ILF2, LRRN3, DLGAP1, HERC1, ANO5, GRIN2A, PSMB3, NIP7, MIF, PELO, CDCA7, KCNH7, CDH12, MAP3K4, LSM3, GPR85, ATP2B4, BTF3L4, GFRA1, GRB2, XPO1, SPPL2A, PTPRS, NLN, MBD3, RALGAPB, ST3GAL1, L3HYPDH, NEDD9, PTK2, ZNF536, CNTN6, FOXP1, CYB5B, ING5, EPDR1, DLG2, TMEM258, CALN1, ZFAT, SCAMP5, SLC9A9, OARD1, CUBN, SFRP2, DYNC1I1, ELP1, HNRNPA1, POP5, SLC4A7, EHMT1, RDX, ELAVL1, RPL35, SESN3, GATAD1, EPHB6, HS6ST3, CRBN, PPIA, ADSL, NUP153, TMEM50A, DMD, BBLN, PPFIBP1, TERT, BBIP1, BTG1, GPATCH11, MT-ND6, TMEM14C, RNF11, ASPG, RPS16, MYO9A, SYTL5, UROS, MSH6, GARS1, EEFSEC, TEN1, BSG, HYOU1, KLHDC4, SNX4, RPSA2, HSPD1, DDHD1, CDH2, TRAPPC9, INPP5A, UQCC5, RBL1, GMNN, PTMA, MED9, DERL1, NSMAF, CALM1, NIPA2, DMRT1, SPRTN, POLR2B, MAPKAPK3, DUT, LANCL1, CAPZA1, DDX6, MRPS7, MYO16, RIDA, APMAP, AHRR, SCN5A, SFXN5, PID1, TMEM141, GINS1, TRPT1, UBE2V1, GPC5, ARFGEF1, NACA, NFS1, WASF3, ZNF518B, PFKFB4, ARHGEF9, NAV3, MDFIC, RIMS2, RPLP1, GUCY1B1, MGAT4A, HMGN4, URB1, ARVCF, TAF1, MAP7D2, AGBL1, SH3BGRL3, CYB5R5, AP3B1, IQGAP3, PTPRM, AVPI1, TSC22D1, SYBU, LAMP2, THSD7A, TOB1, MID1, EGFL6, MTDH, UCHL5, RALYL, NT5DC2, ETV1, CCND1, SYNDIG1, CHST15, SNAPC1, COBL, LPAR1, TOPAZ1, EIF3F, CHST2, STMP1, TBXAS1, BCAS2, GABRA5, SOD1, CBLN1, EIF4E2, UBP1, DHX37, EFNA5, HMCN1, PRP4K, HDGFL2, HS6ST2, PUS10, CALR, FAM219A, RPN1, PPP2R3C, WASHC5, OGT, ARHGEF28, VWA8, C12orf43, STK24, MPPED1, SHISA6, CACNA2D1, GNPTG, WWC3, KIAA0319, GRIK2, DDC, LSM1, ZCRB1, DDB2, ST6GALNAC5, KLHDC7A, ACOT13, DDOST, CLPTM1L, RHPN1, BTF3, ETV6, NME2, MEA1, CANX, TP53BP1, SHLD2, DDX24, HS6ST1, RTN4, RPL26L1, ACTR6, MAPRE1, TATDN1, NUCKS1, CTNNA1, SLC39A10, ANP32B, KIAA1549, CELSR1, MRPS10, CMTM4, BICRAL, NFATC1, ITSN2, POLE4, UBE2J2, TBL1XR1, NEK3, ORC6, KCNG2, RFC5, ANO6, CTPS1, SMAD1, SLAIN1, RPL13, ST18, TTC3, DLD, EIF4E3, RPL7, MYCN, ECHDC2, TBC1D9, ERC1, RAD51B, TMEM255B, ATP2C1, XPNPEP1, RSL1D1, DCLK3, PGGT1B, ITFG1, GNS, TENM3, RPS29, PITPNB, TMEM41A, RPS4Y1, TMEM65, THOC7, GNAI1, CNTN4, TMEM231, RPS14, ALG10, PDIA5, CABP5, MAP2K4, LIMS1, ZBED4, SAMD11, SULT4A1, FAT3, GSDME, NOAZFP, STOML2, TM2D3, RPL12, TRNAU1AP, GNAO1, ATP2A2, TMEM14A, ZMPSTE24, SSBP1, ZZZ3, TMEM132B, GPM6A, RBFOX1, GRAMD1B, CELF4, GREB1L, PRKCH, JARID2, MRPS21, CIAO2B, ATP8B4, FLNB, SLC6A6, CHST8, APBB2, CDK6, COMMD3, IVNS1ABP, C1orf52, POLR1E, ALG13, RSRP1, TTF1, HSDL2, PTPRQ, ENY2, GRIP1, ATOH8, HSP90AB1, EEF1A1, R3HCC1, ARHGAP6, COMMD5, RIOX2, ISCU, TULP4, SH3BGRL, NHSL1, FGF14, ENPP2, CCDC117, GNL3, SRBD1, SNRPC, TMEM263, ATP8B1, SHANK2, SLC35G2, POLA1, PDE8B, ACADL, RNASEK, EPHA5, KCNH5, KANK1, GDPD5, RCAN3, GRIA4, NAA50, VAT1L, SOX5, TMEM117, MBNL2, DDX11, RPS13, TXN, GFPT1, RPL32, FGFR3, GPC6, TPP1, TMEM237, MTA3, ESD, SNTG1, MICAL2, MICU2, SRP72, PTPRG, FTO, ACO1, PSD3, PAM, DOCK4, NUS1, STARD13, NSF, SOD2, ARHGAP15, SLC39A13, CRCP, ENOX1, SMYD2, HDAC4, PINX1, SF3A2, MTHFS, CYB561D2, SELENOW, SLC35B3, ABHD10, ASNS, COLEC12, ST8SIA4, DNAH9, G3BP1, RAPGEF5, STX11, FILIP1, MRPS34, BPGM, TMPRSS7, GPX1, MCUB, PLPPR1, USH2A, SCEL, EXOG, RREB1, NUDT2, RSU1, FAABTP, TMA16, THUMPD1, MND1, CNTNAP5, ITGB1, ERGIC1, DDX10, RNPC3, TUBGCP4, ENOX2, PM20D2, SLC7A9, TFCP2L1, STK4, GTF3C6, BCOR, SIL1, GABRA1, ERI3, TMEM243, PPP3CA, NDFIP1, ATG10, ZNF608, AHCTF1, PWP1, PNRC2, RNPS1, GPX4

Column: 12864_2025_11944_MOESM10_ESM.xlsx-Mitosis_S-Gene_Name; 12864_2025_11944_MOESM10_ESM.xlsx-Mitosis_S-Symbol
Genes (1731): DNAJC21, ACP1, DFFB, IFT20, SLAIN1, ECT2, TRMT6, PCCB, CCDC85A, SMU1, RIDA, SH3BGRL3, TOMM22, DDX42, NRG3, GALNT1, COMMD1, HNRNPH3, SNX32, TMEM258, TULP4, ADSL, ATR, CHORDC1, ZMAT2, TERF2, NIP7, LRRC8D, KCNH5, NASP, SIKE1, FBXL2, RPRD1B, ERCC6L, SPECC1L, FANCD2, FAABTP, PDCL3, AP3S2, BMI1, BICD1, HMGN5, SPATA13, PRDX1, EIF5A2, SEC61G, HMCN1, PGLS, TIA1, GPHRA, PLEKHG4, PAK3, EBNA1BP2, NSMCE3, POLR2C, CD99, TRPM8, DGKQ, KAT7, PEPD, LSAMP, LMNB1, SLC22A23, COPA, PSMD7, CDCA3, METTL16, HMGA1, DOCK5, SNAPC5, JAKMIP2, IRAG2, MYCN, HAGH, PDE4D, GCSH, ORC6, MRPS14, MRPL9, SOX5, GNAO1, PUM2, NDUFV2, SDC1, LMAN2, NELFB, SOS1, FUBP1, CENPI, VPS35L, NHLRC2, RAB6A, CIAO2B, HERC1, PARVB, TMEM237, SUV39H2, DAPK1, MICAL2, EEF1B2, CUX1, CKAP4, FOXM1, RASSF3, AVPI1, MTBP, RALGAPA2, SREK1, DAZL, SNF8, C22orf39, DVL1, ITSN2, NME2, TBC1D9, GAS7, LRRC38, ARMC1, IL1RAPL2, IPO7, ORC5, TMEM14C, ALG8, NNT, SNRNP200, MRPS34, SYNDIG1, NCKAP1, RBM12, THYN1, SHISA6, PARP8, MAPKAPK3, PRR5, ARID1A, CRCP, HDGFL2, CIP2A, ASTN2, SRSF3, NSD3, MXRA8, PRP4K, VWC2, AUH, SYF2, TRAPPC9, LRRC40, ELAVL2, SFRP2, SLC39A10, EEF1A1, MRPL33, GTPBP4, MID1, GRIA2, TICRR, PRKAR1B, COP1, TMEM41B, EIF3K, TOX, EIF1B, FKBP6, ST3GAL3, TUBGCP4, IGF1R, RNPS1, NACA, RUNX1, TFCP2L1, CCNL2, PPIH, NUP205, DENR, NBAS, RARS1, ATP2C1, BTF3, CRBN, UNC13B, DMTF1, GABPA, HRAS, TAF1B, EGFL6, ZNF423, PDZRN4, MRPL20, ELOC, STMN2, BBIP1, DLD, ZNF518B, PRIM1, NEK1, TRPT1, BABAM1, NHP2, RPL13, BUD31, GPSM2, ISY1, MINDY4, EIF4E2, AP1G1, PAXBP1, NFS1, TNRC18, VSNL1, CEP55, RPF2, MTCH2, MICAL3, HCCS, BUB1, AAGAB, DKC1, TMSB15B, TP53BP1, SF3A2, KCNIP1, PNN, USO1, PSMA1, PARP1, ACO2, FUBP3, FEN1, NCK1, GGACT, LMNB2, COX20, PLK1, TXNDC12, IMPDH2, NUP133, AMY1A, LAMTOR2, DDHD1, SIDT1, ELOB, SLC25A13, BARD1, MAPK1IP1L, ENDOV, TULP3, TMEM14A, SGTA, SCP2, NLGN4Y, BAG1, SNRPB2, TMEM200B, VPS4A, LSM6, UBR5, RALB, PCIF1, INTS10, RBPMS, CBX5, MLXIP, RFC2, EIF4E3, TCERG1, SPRTN, IDH2, TRAM1L1, BRCA1, CCDC171, EPDR1, USP49, UBR1, MAD2L1, MTMR8, BMS1, ZBED4, SLC35F4, TNS3, HSDL2, ARHGEF9, SRSF1, IMMT, MRPL1, PSMA7, CELF4, WDR43, CHST11, KIFC1, INCENP, MIF, SF3B1, ACTB, C8orf76, DCLK3, TENT4A, PRRG1, DICER1, RPL27A, METAP2, TTC39B, KPNB1, METTL24, SMAD5, NUF2, RPS20, BCCIP, RABL6, RWDD3, ADARB1, THRAP3, CCS, FBXO5, POLR2E, SMPD3, LMF1, MED4, STK4, TRA2B, CDC23, LUC7L2, PRKCI, TRNT1, GNB1L, SMYD3, NEDD8, IER3IP1, RTEL1, VRK1, TAF1, CPPED1, M6PR, NEK6, STK26, ENPP2, ATP10D, HDHD2, U2AF1, WIPI2, MID1IP1, KCNQ3, RPA1, CPQ, ZFAT, PATZ1, EIF2AK4, BID, RAB11B, SRRD, MGMT, RIF1, PAM, NTM, CASP8AP2, PLCL1, UQCC5, MBD3, ZFHX3, XPNPEP1, PLEKHB2, LGMN, ATXN1, ELP1, GOT2, TCF24, CNTNAP5, MDGA2, U2SURP, RBFA, CHST8, CCNB1, MCFD2, POF1B, MCRS1, RAD23B, MDH2, SRFBP1, TEX10, CCNG2, CYB5B, MAP3K4, SCAI, MTHFS, POLR2L, EEF1E1, STAG1, PAPPA, CTSC, KMT2A, FBXL3, DHRS4, SHANK3, CNTFR, MRPS7, TMOD3, MDN1, ATP23, HMGB3, CSMD2, PLA2G15, CYB5R2, TMEM101, CLOCK, CPSF2, OPCML, AIRIM, FOXJ3, FOXP1, FAM168B, SUGP2, VKORC1L1, TPH2, ATAD2B, BTF3L4, HPF1, COX5A, MRPL12, PHACTR1, ZCCHC17, DTYMK, SCUBE1, MDK, RMI2, DLAT, COX5B, RPL17, ATAD5, RAB3B, RPL23, SP3, SLC66A2, SEH1L, IQGAP3, RPL7, RNGTT, NCOA6, HNRNPA3, FAM171A1, APELA, R3HCC1, RBM3, SLC38A9, PSMC3, EXOSC9, MRE11, YAF2, ASNS, UBE2G2, RAD21, UBE2U, SSR3, RRM2, NEMP2, ANP32E, TAF2, MRPS22, SLX4, ZCRB1, POLE3, CDK1, WASF3, VAPA, YWHAE, DHX37, XPO4, ABCE1, DSTN, PRKCD, C1orf52, RPL12, CHSY1, TMEM263, MTDH, EVC2, PHKG1, MTA3, MSL1, RPL29, ADAM17, UBE3D, EGLN1, TBL1XR1, SCOC, STK31, DND1, GXYLT1, RSL1D1, LDAF1, DPP6, TRMT1L, DOCK8, ELAPOR2, COMMD4, AGPAT5, TBXAS1, GNB1, DEPDC1, NDUFS5, PGM5, RTKN2, STOML2, PHB2, SLC35B3, DGKI, NUCLEOLIN, PARK7, LAMP2, QDPR, FGF14, MTRES1, ANKRD39, LUC7L3, BRF1, PGBD5, CAPZA1, JARID2, MSH6, TRNAU1AP, TRMT11, RDX, ERP29, GTF2H5, RAB39B, TMEM245, ARID1B, GALNT7, CCND1, PCDH9, PARVA, NCOR2, RHOA, HID1, ZC3H13, LSM8, RBMXL3, RPS28, MAGT1, ECI2, RPLP1, ANP32B, GNAI1, GID8, C4A, BNIP3L, SH3RF3, AARSD1, NUP43, DTWD2, CDC40, WBP11, YWHAQ, G2E3, CAMTA1, BECN1, MRPL22, EXOC2, RPRD1A, TCF12, SRRM1, EIF4A3, RAPGEF2, LEMD2, QSER1, MDGA1, AKT1, METTL23, FCHSD2, ARHGEF10L, TSTD1, MEA1, TAMM41, MAN2B2, FILIP1L, UHRF1, CANX, MT-ND6, NCBP2, IGFBP7, POLR2B, GABRB2, KIAA0753, DLGAP5, EMG1, ZC2HC1A, SAXO6, SNRPA1, MRPS31, MRPL2, CRAMP1, TRPS1, MAP1LC3B, OSTF1, CNIH1, GPALPP1, RTN4, NPTN, FSHR, RILPL1, CENPH, ITGB1, NONO, TCF20, DDC, TTK, PSMD3, RPIA, ZDHHC14, RPL35, ADCYAP1R1, ARHGAP42, PBX1, CNTN4, VPS37D, TMEM41A, PPP6C, CDH11, CYP51A1, CYTH3, CTNNA1, COMMD3, ALG10, MYH10, TBC1D4, CYB5R5, PRC1, APMAP, SMYD2, MYO9A, DEPDC5, CDC20, IMMP1L, GINS3, FARS2, DOCK7, PTPRT, CHTOP, FAM3C, ABRACL, SRA1, NAA20, GAB3, PFKFB4, XKR6, RPS14, EEF2, OGT, RPL38, SLC8A3, CERS5, CWC27, INPP5K, CCNDBP1, RPS3, BCOR, ESF1, RARB, SMARCA1, KANK1, PGK2, NKD1, PHACTR2, TARDBP, RPL23A, ZDHHC21, PPFIBP1, CENPN, DNMT1, RBM22, C5orf24, DIABLO, ALG12, RIT1, CPSF6, GSTM3, CNR1, MMP24, NRG2, TIMM8A, UBE2T, POP5, ASZ1, NR1H3, DCLK2, TNRC6C, TMEM38B, YWHAB, HIPK3, CADM1, YTHDF2, AQR, RAB5A, ETFDH, NAF1, CCND3, SECISBP2, THOC7, PLPPR1, PRRC2B, HDGF, MFAP1, RPSA2, EIF4B, STRA8, KIAA1549, ACADL, SNAP23, MRPL14, RPS17, PDE1C, KNTC1, TDRD15, TPP1, CMTM4, TOB1, ARF4, RNF14, CCDC59, ERH, MT3, ENY2, OAZ2, TDRD9, TRRAP, LETM1, SHISA9, CST3, EFNA5, DDX10, MRPS26, CETN1, EMP2, CNOT6, SMARCAL1, MLLT10, MPHOSPH9, ENAH, TFDP1, SH3BGRL, SNRPN, HNRNPAB, GPX1, IBTK, ADAT1, RBM12B, NCAM1, SREBF2, CDH2, MAMLD1, SF3A3, FAM219A, TK2, NTRK3, SEPTIN6, KRR1, ARHGEF39, SDC2, MTFR2, EPHB2, BLOC1S1, CIT, GNA13, C1R, PRIM2, ABHD10, APP, THUMPD3, PHPT1, GTSF1, CHMP6, RPS29, UBE2V1, AHRR, RPS8, GLRX5, ANAPC5, NUCKS1, FBXW8, PTEN, CHD6, RPL39L, CHCHD10, XPO7, ATAD2, DERL1, MAP2K5, NF1, INTS6, SHCBP1, RBM45, HNRNPA1, CENPK, CCT6A, PUM1, C1QBP, ARHGEF28, NUP153, DACH1, NEDD4, ARRDC3, PLXNA2, ACTL6A, PIP5K1B, ANXA10, MRTO4, TIMCC, PRKD3, FAM110B, MRPL13, ZNF536, NUDT15, SNX4, UNG, LRRC71, B3GALT1, TPX2, GAR1, POGZ, CDK2AP1, GPN3, DIP2A, RPL9, FBXO11, ASPM, NEU3, MRPL48, RFXAP, ABCB7, ARFIP1, SULT4A1, TTF1, RAP1A, FIGN, POLR1D, URI1, EML5, LIPT2, UBE2J2, MCM9, PLBD2, RLIM, GPC1, SCN5A, CENPF, SYN3, CMSS1, PTPRF, GEMIN8, RAD17, STX11, SLC44A5, PBX3, MBTPS1, RNF11, ASIC2, PDIA5, RPL36, RPL18A, RFT1, POLR1E, ATG16L1, RBM23, DYNC1I1, HSP90AB1, HNRNPD, TDRP, ATP5MC1, RPS15, RBFOX1, TRIM24, RET, UBTF, SLC24A3, RPS13, RNPC3, ATAD1, RPL31, HPCAL1, RUFY3, PSMC6, TOMM70, ORC2, NTAN1, HNRNPH1, FKBP4, ARF6, NAP1L1, FANCI, CACNA1B, TTC7A, SSBP1, PTPN11, TDP2, HPS3, EXOC4, ETV6, SGO1, IKZF1, AUTS2, ACTG1, RBM10, WDR5B, TMEM43, LIMS1, ACTR6, SAMM50, LRRC3B, TACC3, ATF1, GATAD2A, CALR, PRICKLE1, ARPC3, ATP8A2, TTC17, ATG4A, AMMECR1, ADAD1, PCNA, CORO1C, VPS33B, REC114, TOPAZ1, NCAPD3, BLVRA, TRABD2A, DNAJC5, ACAA2, CSNK2A1, YWHAG, PPA1, SLC13A3, RAD50, NOP58, NUSAP1, PSMB1, LSM14A, RBMXL1, STMP1, AEBP2, MTSS1, RTN1, XRN2, DNAJC9, ABCB10, CCNY, MTO1, NSD2, LRRN1, DNAJA1, PIGG, KLHDC7A, HMGN4, KMT2C, ARID4A, PEX2, TFG, DGUOK, HBS1L, SYT9, KNL1, DCAF13, ZNHIT3, HMGCR, HNRNPR, SLC36A4, NEDD1, RAB8A, DUT, SELENOW, GTSE1, KLHL1, HNRNPM, NUDT21, HS6ST2, TSSC4, RCN2, TLNRD1, GPN1, WWC3, LRPAP1, PRKCH, RPS27, RIMS2, PRR16, MFAP3, PA2G4, COPE, DNPEP, CCDC126, RABGAP1L, ZHX2, PGGT1B, OIP5, ITM2B, MRPS33, RPLP2, RFC5, PITPNB, DOCK3, CNTN6, DTNA, LRP12, ELAVL1, KLHL29, TAF12, SLU7, SYS1, BRIX1, RAB3C, WDR77, RCAN3, SPOCK3, RBL1, GPX4, LRP5, NUDT12, SHB, CCDC125, RPL5, KCNN2, FAM177A1, SART3, KDM3B, ACOT13, CEP170B, RPF1, KIF18A, GMNN, ST6GALNAC5, CENPP, CDC50A, SKA3, WDR36, GINS1, ZBTB44, TMTC2, MSMO1, SOD1, HS1BP3, PHLDB2, NTAQ1, KLF5, GRAMD4, POLD2, SMC1B, TMEM65, RPRD2, SDHB, NBR1, TLE4, TMEM175, POLR2D, EIF3A, FTO, MELK, ARFGEF1, PIN4, DPY19L1, HNRNPA2B1, WAPL, TARS1, SACK1F, ANKRD11, FKBP1A, RPP25L, HMMR, LRRTM4, TXN, ALYREF, COPB2, TMEM141, GRB2, CALM1, LSM7, MCC, MRPL17, KIAA1143, RNF17, GTF2E1, B3GNT2, ENOX2, INPP5A, SCN8A, PAICS, THUMPD1, RPL7A, LGR4, CDT1, PCDH15, BRD2, RPS6, RAB21, MT-CO2, STARD13, BTG1, RSU1, ZRANB2, SUPT4H1, DPYSL3, PCYT2, HDAC2, MAGI3, POLR1B, TPK1, CRYL1, TRIP13, CDC7, GLI2, SPEN, MT-CO3, SLC45A1, PTMA, KYNU, RPS15A, SMNDC1, MT4, TMED2, HAX1, RPL37, AXIN1, PPIA, NKTR, DCTN3, IMMP2L, NDUFAF1, VEZF1, DYNLRB1, EPB41, NRIP1, RERE, MAPDA, INSIG2, TTC33, SET, GRIN2B, RPS10, GPATCH11, DMRT1, NCAPH, CBX3, FN3KRP, MED31, NOAZFP, HTRA2, DNM1, PRPF39, SSBP3, GARS1, ISCU, SPTBN1, MOCS2, TMEM131L, SNRNP40, NOL8, WBP1L, RPL26L1, HNRNPDL, PTPRM, IGFBP2, DMD, SPAG9, KARS1, BAAT, CHCHD3, EXT1, RASA3, CBLN1, SFPQ, PLEKHA1, TEAD1, DGCR6, LARP1, LSM1, RACK1, SPIN1, TYMS, PHF20L1, PIP4K2A, ZZZ3, ABTB3, CHST15, PTAR1, CD164, RNASEK, HAUS6, TIPE1, ATP6V0C, NIBAN1, CCDC12, HMGB1, TSN, BOLA3, SERPINE2, SF3B3, GRSF1, EDIL3, ANO5, SMTNL2, CCAR1, GPD1L, LRP8, ACSS3, GREM2, ATP5F1B, ACTR2, COA8, WDR91, PKIA, LDB2, COX7C, P4HB, TRIQK, DPF2, PCLO, NISCH, PCBP4, PIP4P2, ZWILCH, HSPA9, RPN1, COL26A1, KIF20A, ASB3, TMEM64, APBB2, SLC30A4, MND1, KPNA2, PCDH7, SRSF6, RAD18, MICU2, SMC2, PKHD1, EFTUD2, DIXDC1, USP10, VIRMA, IST1, NCAM2, SPON1, ILKAP, GALNT17, NARS1, CSTF1, MGAT4A, SRP72, SLC7A6, CHMP4B, DEK, ATF4, EXOSC1, OCIAD1, PCNP, LRRC28, WASHC5, DUSP3, TMEM192, GDPD5, NSMAF, RIOX2, LPCAT2, ATP5MC3, AHCTF1, PPA2, PHAX, ZCCHC7, NIPSNAP2, C2CD2L, GAB2, DOT1L, NOL9, CSRP2, FAF1, CEP120, GNPTG, ESRRG, ZNF706, ANKIB1, WDR41, TP63, MRPL24, MDFIC, IGDCC3, MOV10L1, MTF2, GZF1, FANCL, SRSF11, LY6E, PANK3, CCBE1, UCHL5, MSI2, MACO1, STX8, PABIR3, CDK8, CCNF, ZCCHC8, GRIN2A, C4orf46, TIAM1, SNRNP25, FBRSL1, LNX2, GFOD1, MRPS21, SCAF11, NOL10, CCT5, METTL9, SESN3, VPS72, AURKA, MAPK8IP3, SAMD11, ESD, NHSL1, PBRM1, LRRC1, CYP20A1, PDE7A, COMMD5, PSMC3IP, PSMA2, PTS, AZIN1, FRMPD4, TNIK, ALDH1A2, NOP16, TRAPPC3, NAA50, DCPS, RPS3A, GABPB2, SLC25A32, PAK2, MRPS35, GNAQ, CTPS1, RNF7, TMEM255A, MMS22L, ZNF148, MAPRE1, RAPGEF5, RFTN1, EFEMP1, DDX6, ARPP21, ARPP19, USP28, RBM19, DAP, L3HYPDH, HYOU1, CKAP2, PINX1, BUD23, TMEFF2, RAD1, PHF20, HCN1, TGS1, RREB1, RABGGTB, SERF2, APBA1, NPM1, ARPC5, ERI3, G3BP1, RDH14, DNAJC12, GTF3C6, PPWD1, DDTL, PCP4, KAZN, TNRC6A, PAG1, MADD, PFN2, SAFB, TMTC1, TOP2A, CCDC90B, ZNF462, NDUFS2, IGFBP5, SYBU, AAK1, FAT3, RPL11, ELMOD2, RABIF, ALG14, BZW1, GART, EDF1, ERLIN2, GABRA1, CCND2, JAGN1, CLPTM1L, NFATC1, ARID2, DDX4, TRA2A, RPA2, HMGB2, LPAR1, GCLM, RPS23, CDK2, GEMIN5, ZNHIT6, OTUD6A, VIPR2, VPS29, ATP8B1, ABCC4, PSMB7, POLE4, BCAS2, EBF2, RBFOX2, RPL36AL, CYSTM1, NCOA7, NAXE, THOP1, PRDX3, OTUD4, KLHDC4, ST3GAL1, CCNG1, SYNCRIP, PPID, TTC39A, MKS1, SNRPE, CWC25, CREB3L2, MARK3, ILF2, TNFAIP1, S1PR1, ZDHHC20, TRAPPC8, TMEM109, DDX24, PNRC2, MRPS10, ACSL1, TMEM144, EIF4A2, NDFIP1, CACNA2D1, XPO1, RPLP0, CLPX, RPL3, GRK4, ZDHHC17, IARS1, HSPD1, DSCC1, TMEM50A, SPAST, KIF15, BLOC1S2, CCDC167, NAA40, CYB561D2, ZNF618, ST7, MRPS12, DYNLL2, CLASP1, CCDC43, BUB1B, KIF11, POC1A, PTPRS, FMNL2, ARHGAP6, SLC30A5, PSMB3, SNRPC, MLYCD, AKR1B1, RPS11, SERBP1, HP1BP3, HECA, NCAPD2, NPL, PTPRE, SLC39A13, FBXL7, API5, DNAJC1, TCF7, GPR85, LBH, RPS4Y1, GJA1, SNX30, KIF4B, DCTN5, LYRM2, QTMAN, MED9, URB1, NUP37, SLC35B1, EIF4ENIF1, ATP2B4, ARPC4, PRKRIP1, PPIC, TMEM70, CUL1, FARP1, TERF1, PPP2R2A, SS18, ZNF608, MTAP, GLOD4, KRAS, ADNP2, IFI35, PPDPF, RPL32, KIAA1217, ATPAF1, GAREM1, ZNF280D, ARGLU1, FDFT1, TEN1, HS6ST1, CABP5, DDX11, PTDSS1, CLSPN, PSMG1, GRM8, LCMT2, RPL10A, MAEL, NEIL3, AFF2, UBE2G1, CCDC134, LINGO2, KDM4C, ATP2A2, LUC7L, MIS18BP1, RPL6, EHMT1, EIF3J, SSR1, SARNP, DYNC1LI2, TIMM10B, ARVCF, GSDME, SLC44A1, MCTP2, IKZF2, CYCS, UBP1, CNTN5, ACO1, ZNF593, CRTAP, TIMP3, TCF25, INTS6L, UGGT2, FOXP2, NUDCD1, MRPL42, SH3YL1, SLC7A9, SNRPD1, DARS1, ACTR3, CSDE1, FAM120A, TSNARE1, TMPO, VPS35, TSNAX, RPL22, RPS16, RAB4A, CHERP, DDB2, TMED5, AP1M1, COBL, RPL14, AGO2, NRF1, THAP12, NOP56, FGD3, POLA1, NUDT16L1, MRPL16, CSE1L, TMX3, ANO3, HSPA8, KCNQ2, GEN1, NSF, ANXA11, TMEM132B, LSM3, PLXNA4, WDR44, TPD52, PTTG2, RBM17, TSHZ3, USP22, KIF23, CELSR1, SETD2, HJURP, TMEM231, ZC3H7A, RAB11FIP5, SYTL5, MT-ATP6, DNAH9, HNRNPLL, HTD2, EXD3, RPS2, ISCA1, ZBTB33, AGPS, PARPBP, NEFL, SPDL1, ATP6AP1, ADGRD1, COL1A2, TPRKB, PRXL2A, GPM6B, FBXW11, NUS1, TTC3, AATF, CPSF4, SRGAP1, OXR1, TENM1, TERF2IP, RHBDD1, MLEC, CCNA2, LMAN1L, FER, MFSD11, CXXC5, MALT1, MRPS9, NSA2, CASTOR2, VCP, BORA, BAZ1B, SCAMP5, DDX46, EIF3F, GRB10, FNBP4, DIRAS2, RAD54B, SOD2, ARPC2, GDE1, H3-3B, CPNE1, EIF2S3, KLHL7, ELAVL4, OBI1, HDAC4, SLC7A6OS, SMC4, UBL5, TBL1X, RRP1B, WTAP, NUP155, PCGF3, H2AJ, DHCR24, FLNB, PPP2R3C, NUP85, AHCY, EMB, WWOX, EEF1G, EXOG, MAP2K4, DACH2, GNL3, RHOT1, PARG, USPL1, LRRCC1, ANAPC11, ARB2A, PUM3, MIF4GD, NMD3
